Paper: PMC2825035
Gene lists read by software from the paper's tables and supplementary files (Rummagene). Names were converted to human gene symbols, whatever the organism studied; row order is not kept.

Column: v1.xml-Table_I-Cytokine
Genes (10): IL3, IL4, CALCA, IL9, CCL3, CCL4, CCL2, IL5, IL2, IL13
